Paper: PMC5539301 (part 4 of 5)
Source: Rummagene, which extracts columns of genes from supplementary tables. Genes are given as human symbols even where the study used another organism, and not in the table's order.

Column: 41598_2017_7481_MOESM5_ESM.xlsx-Pancreatic_Cancers-In_frame_deletions_in_Pancreatic_Cancers_PMID_26909576
Caption: whether our networks capture reported mutations from genome-wide studies in ovarian37, breast38, 39, and pancreatic**4**  Supplementary Dataset 4
Genes (255): ABCB10, ABCF2, ADGRL2, AEN, AFAP1L1, AGFG2, ANKRD13B, ARHGEF1, ARMC9, ASAP2, ATOH1, ATP1A3, ATP6V0C, ATP8B3, ATPAF1, BEGAIN, BHLHA15, BOD1, BSN, BTAF1, C1orf21, CCDC77, CCDC88C, CCSER1, CD320, CDC42EP4, CDH1, CDH9, CDKN2A, CDKN2AIP, CELF5, CEP72, CHD1, CHD1L, CHL1, CHRM1, CNN2, COL4A1, CPLX2, CPLX3, CPXM2, CREBBP, CUX1, CXCL5, CYP3A5, DDX24, DHX33, DHX34, DLG1, DOK3, DPH2, DPP9, DRD2, DYRK3, EARS2, EME2, EPAS1, EPHA2, EPHB3, ERVV-1, FAM107A, FAM53B, FAN1, FBXO34, FBXW11, FCRL3, FFAR2, FGD3, FNDC1, FNDC5, FSIP2, FUT7, FXR2, GABRP, GASK1B, GBP2, GCN1, GCNT1, GPR139, GRIN1, GSE1, GSPT2, H1-4, H1-5, HDAC1, HEATR6, HECTD4, HIP1R, HIRA, HTR1B, HUS1, IGLL1, IRF5, IRS1, ITGAE, JAG2, JAM2, KCNA7, KCNH3, KDM4B, KDM6A, KHSRP, KIAA0513, KLHL30, KLHL5, KNOP1, KRTAP2-4, KRTCAP3, LGI2, LMTK2, LMTK3, LONRF3, MACF1, MED25, MFAP5, MIEF2, MLLT1, MMEL1, MOGS, MPST, MSANTD1, MUC5B, MUC6, MYC, MYH11, MYH7B, MYL6B, MYO18A, NALF1, NCAPD2, NCR2, NEB, NHSL1, NKPD1, NOX5, NPHP3, NPIPB15, NT5C1B-RDH14, NTSR2, NUMA1, NXF1, OLFM2, PARG, PAX1, PBXIP1, PCDH10, PCDHGA11, PCDHGB4, PDE2A, PDE3A, PGK1, PHF21A, PLIN5, PLXNB2, PNMA1, PNPLA5, POFUT1, POLR2A, POMGNT1, POU2F2, PPFIBP2, PPP1R14B, PPP1R27, PRKCI, PRKCSH, PRNP, PRR29, PRSS50, PRX, PTPN14, PTPN21, PTPRF, PUS7L, R3HCC1L, RANBP2, REPS1, RICTOR, RIPK4, ROR2, RP1L1, RPLP0, RTEL1, RWDD2A, SAAL1, SBNO2, SCAF1, SCARF1, SCNM1, SERPING1, SERTAD1, SETD1A, SF3A1, SFSWAP, SFXN5, SHISA6, SLC19A1, SLC22A10, SLC26A11, SLC44A4, SMAD4, SMAD6, SMARCA4, SMTN, SNX27, SP4, SPG7, SPHKAP, SRRM3, STRN4, SUPT6H, SURF2, SUSD2, TAGLN, TCF20, TDRD6, TENM4, TEX2, TGFBR2, THADA, TLE4, TMEM121B, TMEM143, TNFAIP2, TOX4, TP53, TP53TG5, TRADD, TREML2, TRIM52, TRIO, TTC22, TTF2, TTLL11, TTLL12, TTN, TULP1, UBE2F, UCHL5, USP24, VASN, VWA2, WDR81, WNT6, WSCD1, WTAP, WWC1, ZBBX, ZBTB21, ZNF281, ZNF384, ZNF517, ZNF518B, ZNF607, ZNF609, ZNF878

Column: 41598_2017_7481_MOESM5_ESM.xlsx-Pancreatic_Cancers-Nonsense_mutations_in_Pancreatic_Cancers_PMID_26909576
Caption: whether our networks capture reported mutations from genome-wide studies in ovarian37, breast38, 39, and pancreatic**4**  Supplementary Dataset 4
Genes (763): AARS1, ABCA12, ABCA13, ABCA3, ABCB1, ABCC9, ABHD1, ABHD10, ABHD13, ACACA, ACSS3, ACVR1B, ACVR2A, ADAM19, ADGRF4, ADRA1A, AFDN, AGBL1, AGBL5, AK9, AKAP9, AKNAD1, ALMS1, AMOTL1, ANKRD31, AOAH, AP2A1, AQP4, ARHGAP35, ARHGEF3, ARID1A, ARID1B, ARID2, ARL4D, ASCC3, ASIC2, ASPM, ASXL3, ATAD2B, ATG14, ATM, ATMIN, ATP5MC3, ATP6V1D, ATRNL1, AZIN1, B4GALT6, BAP1, BCAS1, BCL2L2-PABPN1, BCORL1, BEND4, BFSP2, BLTP2, BMPR1A, BPNT1, BRCA2, BRD8, BRINP3, BTAF1, BTF3, C1orf141, C9, CACNA1S, CALR, CAMSAP2, CAPN6, CAPNS1, CAPRIN1, CARD8, CARM1, CASP2, CASZ1, CBL, CBLL1, CC2D2A, CCDC13, CCDC181, CCDC39, CCDC42, CCDC85A, CCHCR1, CCL2, CCNH, CD1E, CDH10, CDH4, CDH7, CDKN2A, CEACAM1, CELF4, CEP192, CEP63, CFAP54, CFAP65, CFAP73, CFTR, CHD4, CHGB, CHL1, CHST9, CHUK, CIMIP4, CLASP1, CLASRP, CLDN17, CLGN, CLSTN3, CMYA5, CNOT12, CNTN3, COBL, COL23A1, COL2A1, COL3A1, COL6A5, COPB1, COQ6, CPA3, CPLX1, CPXM2, CR2, CRIM1, CS, CSMD1, CSMD3, CSNK1A1L, CSNK1D, CSTF1, CSTF2T, CTNNA3, CWC27, CXADR, CXXC1, CYLC2, CYP11A1, DACH1, DCAF17, DCHS1, DCP1B, DCSTAMP, DHX29, DHX36, DIDO1, DIP2B, DIP2C, DIRAS1, DNAH11, DNAH5, DNAH6, DNAJC13, DNAJC2, DNMT1, DNPEP, DOCK3, DOP1A, DPP9, DPYS, DSCAML1, DTHD1, DUS3L, DUSP16, DYNC2H1, EFCAB14, EGR2, EIF3A, ELAPOR1, EMC2, ENPP3, EP400, EPB41L4A, EPHA7, ERAP2, ERBB4, ERCC3, ERP27, EVC, F8, FADS3, FAM227A, FAT3, FBLN2, FBRS, FCRL4, FGF16, FHIP1A, FHL2, FIP1L1, FKBP1C, FLG, FLG2, FMN2, FMNL2, FOLH1, FPGT-TNNI3K, FREM3, FSD2, FSTL5, FUT2, FXR1, FYB1, G2E3, GABBR1, GABRB3, GALNT5, GALP, GARIN5A, GARNL3, GCFC2, GCGR, GDPD2, GFRAL, GK5, GLG1, GLI3, GLT8D2, GMPPA, GOLGA4, GPR119, GPR152, GPR158, GPX5, GRAMD2B, GREB1L, GRIK5, GRK2, GRM7, GSG1, GTF2F2, GTPBP2, GTPBP4, GUF1, GZMA, H1-6, H4C4, HAO1, HARBI1, HARS2, HAS2, HAUS7, HCFC1, HCK, HCRTR2, HDAC9, HDC, HECTD2, HEPACAM, HKDC1, HLA-B, HMMR, HNF4A, HNRNPUL1, HPRT1, HPSE, HRH4, ICE2, IDE, IDO2, IFT172, IGFBPL1, IGSF10, IL22, IPO8, IRAG1, IRF6, ITIH6, ITK, ITPKA, ITPRID1, JAG1, KALRN, KANSL1, KCNA7, KCNB2, KCNH6, KCNJ1, KCNJ4, KCNU1, KDM4B, KDM5C, KDM6A, KEL, KHSRP, KIDINS220, KIF11, KIF20B, KIF2B, KIF6, KIRREL1, KLF5, KLHL15, KLHL22, KLHL26, KLHL7, KMT2C, KRT18, KRTAP19-2, LAMA1, LARP4B, LATS1, LCP2, LDLR, LEMD2, LGALSL, LGI1, LIG4, LMBR1L, LPA, LRP1B, LRP2BP, LRRC46, LRRIQ1, LRRTM4, LTAP1, LTBP3, LTN1, LYAR, LYRM1, LYST, MACF1, MAD2L1BP, MAGEB2, MAGI2, MANEA, MAP1B, MAP2, MAP2K4, MAP2K6, MAP3K15, MAP3K2, MAP3K9, MAP4K1, MAPT, MARF1, MARK2, MAS1L, MBLAC1, MBTPS2, MCOLN3, MCTP1, MDC1, MED16, MED19, MEF2C, METTL22, METTL25B, MFAP3L, MGAT4C, MGME1, MGRN1, MIB2, MMP26, MMP28, MPP3, MRC2, MRGPRE, MRM2, MROH2B, MROH6, MSH4, MSMP, MT-CO1, MT-CO2, MT-CO3, MT-CYB, MT-ND1, MT-ND3, MT-ND4, MT-ND5, MTCL2, MTFR1, MTMR9, MTNR1B, MTOR, MYH1, MYO1G, MYO5A, MYO7B, MYO9A, MYO9B, NAA35, NAPA, NAT10, NAV2, NBEA, NCAM1, NCAN, NCAPG2, NCBP1, NCSTN, NDUFAF6, NDUFB11, NEFM, NEIL3, NEK3, NELFCD, NELL1, NEU3, NFASC, NFKBIB, NIBAN1, NKD1, NKIRAS2, NLRC5, NLRP2, NLRP3, NMRK1, NOP2, NOS1, NOVA1, NPNT, NR2C1, NR2E1, NRAP, NRCAM, NRDE2, NRK, NRXN1, NSUN7, NTRK2, NUAK1, NUP210L, NUTM2F, OBSCN, OLR1, OPALIN, OPRK1, OR10K2, OR1J2, OR2D3, OR2G2, OR2S2, OR4D6, OR5J2, OR5M8, OR5V1, OR6A2, OR6M1, OR8D4, OSBPL6, OTOG, OTOL1, OTULINL, P3H3, PAAF1, PARG, PARP10, PATJ, PBRM1, PCDH17, PCDHB15, PCDHB5, PCDHGA10, PCDHGA2, PCDHGB4, PCF11, PCGF5, PCLO, PCNT, PDE1C, PDE6B, PDIK1L, PDZD2, PEG10, PEX12, PGGHG, PGM2L1, PGR, PHB2, PHF10, PHF3, PHF8, PHKA1, PHLPP2, PIAS4, PICALM, PIEZO2, PIGK, PIWIL2, PKD1L1, PKDREJ, PKHD1L1, PKMYT1, PLCG2, PLEKHA6, PLIN2, PLXNB1, POC5, PODN, POLQ, POM121L2, POSTN, POU3F2, PPFIA2, PPHLN1, PPME1, PPP1R10, PPP1R12A, PPP4R1, PQBP1, PRB4, PRCP, PRDM5, PREX1, PRPF40B, PRPF6, PRR32, PRX, PSG6, PSG9, PSIP1, PSME4, PTCD1, PTHLH, QRFPR, RAB17, RAB40A, RAB4B, RAB6B, RAPGEF2, RAPH1, RASSF1, RASSF2, RBAK, RBL1, RBM10, RBM6, RBP3, RC3H1, RCAN1, RECQL5, RELN, RGPD3, RIC1, RIPK4, RIPOR3, RNF113A, RNF43, RNPEP, RP1, RPRD2, RRAS2, RREB1, RRH, RTP4, RYBP, RYR2, RYR3, SACK1H, SACS, SAMD9, SAMD9L, SCAF1, SCAND3, SCN10A, SCN1A, SCN7A, SCRN1, SDK2, SDR39U1, SEC23B, SECISBP2, SERINC2, SERPINF2, SERPING1, SERPINI2, SETD1B, SETD2, SETD6, SETX, SEZ6L, SGCZ, SH2B1, SH3BGRL3, SHANK1, SI, SIN3B, SIPA1L3, SKIC3, SKOR1, SLC10A6, SLC22A14, SLC27A6, SLC2A5, SLC35G5, SLC35G6, SLC45A1, SLC4A9, SLC6A4, SLCO1B1, SLFN14, SMAD2, SMAD3, SMAD4, SMARCE1, SMC2, SMC5, SNRNP70, SNTG1, SNTG2, SNX14, SNX19, SORD, SOX30, SPATA17, SPATA31D1, SPATS1, SPINK5, SPRED1, SPTA1, SPTB, SRCIN1, SRRM5, ST3GAL4, STARD3, STARD9, STK11, STT3A, SUDS3, SUN1, SYN1, SYNCRIP, SYNE1, SYNPO, SYNPO2L, SYTL3, TACR3, TAF3, TAS2R9, TASP1, TBC1D16, TBC1D8B, TBXT, TCF12, TECPR1, TENT2, TEX2, TFR2, TG, TGFBR1, TGFBR2, TGFBRAP1, THAP5, THSD7A, TICRR, TIFAB, TIGD4, TIMELESS, TINAG, TLE2, TLR1, TM2D3, TM9SF3, TMC1, TMC2, TMEM150B, TMEM161B, TMEM182, TMEM229B, TMEM232, TMEM234, TMEM266, TMPO, TNC, TNIP3, TNNI3K, TOR1AIP1, TP53, TP53BP2, TPH2, TPTE2, TPX2, TRAPPC9, TRDMT1, TRDN, TRH, TRIM39, TRIM60, TRIM68, TRIT1, TRPC7, TSHZ2, TSNAXIP1, TSSK6, TTC21B, TTC6, TTN, TUBAL3, TUT4, TYMP, UBQLN4, UBTF, UBXN10, UCHL1, UIMC1, ULK1, UNC13A, UNC5C, UNC80, USP44, USP6, UTP6, VWA5A, WAC, WAS, WASHC4, WDFY4, WDHD1, WDPCP, WDR37, WDTC1, WT1, WWC1, XAB2, XK, XPO5, XRCC4, XXYLT1, YAP1, YPEL5, ZAN, ZBTB43, ZC3H11D, ZC3H13, ZC3H3, ZDHHC20, ZEB2, ZFAT, ZFHX2, ZFHX3, ZFHX4, ZFP36L2, ZFP62, ZFP91, ZFPM2, ZFR, ZIM2, ZNF121, ZNF227, ZNF233, ZNF239, ZNF276, ZNF282, ZNF287, ZNF292, ZNF324, ZNF337, ZNF343, ZNF418, ZNF445, ZNF560, ZNF563, ZNF568, ZNF614, ZNF624, ZNF668, ZNF716, ZNF729, ZNF749, ZNF800, ZNF804B, ZSCAN20, ZSCAN23

Column: 41598_2017_7481_MOESM5_ESM.xlsx-Pancreatic_Cancers-Nonstop_mutations_in_Pancreatic_Cancers_PMID_26909576
Caption: whether our networks capture reported mutations from genome-wide studies in ovarian37, breast38, 39, and pancreatic**4**  Supplementary Dataset 4
Genes (23): BBS4, CA14, DHCR7, DPH5, FCGBP, GAS2L1, HOXA2, MRPS16, PPP1R1B, PRKACA, RBM11, SEZ6, SMAD4, SPTBN4, ST7, TMEM91, TMX1, TPPP, USP10, VCF2, ZNF264, ZNF595, ZNF688

Column: 41598_2017_7481_MOESM5_ESM.xlsx-Pancreatic_Cancers-Splice_site_mutations_in_Pancreatic_Cancers_PMID_26909576
Caption: whether our networks capture reported mutations from genome-wide studies in ovarian37, breast38, 39, and pancreatic**4**  Supplementary Dataset 4
Genes (1774): AADAT, ABAT, ABCA10, ABCA13, ABCA3, ABCA4, ABCA7, ABCA8, ABCA9, ABCB1, ABCB11, ABCC1, ABCC6, ABCC8, ABCD2, ABCD3, ABCG1, ABCG2, ABL2, ABLIM1, ABLIM2, ABLIM3, ABTB3, ACACA, ACADM, ACBD7, ACE, ACE2, ACER2, ACOT7, ACSM5, ACSS3, ACTR1B, ACVR1B, ACVR2B, ADAD2, ADAM15, ADAM19, ADAM2, ADAM29, ADAM32, ADAM9, ADAMTS12, ADAMTS13, ADAMTS15, ADAMTS16, ADAMTS20, ADAMTSL4, ADAP1, ADCY4, ADCY8, ADGRA2, ADGRB1, ADGRB3, ADGRD1, ADGRL3, ADGRV1, ADH7, ADSS1, AGAP3, AGFG1, AGL, AGO3, AGPS, AHSG, AHSP, AICDA, AK7, AKR1D1, AKR7A3, AKT1, AKT3, ALDH16A1, ALDH6A1, ALG6, ALKBH1, ALKBH3, ALLC, ALS2, ALS2CL, AMBN, AMFR, AMMECR1, AMMECR1L, AMN, AMOTL2, AMPD1, AMZ1, ANAPC1, ANK1, ANK2, ANKAR, ANKFN1, ANKHD1, ANKRD11, ANKRD12, ANKRD26, ANKRD30A, ANKRD30B, ANKRD35, ANKRD36B, ANKRD36C, ANKRD37, ANKRD44, ANKRD55, ANKS1A, ANKS1B, ANKS6, ANO2, ANO3, ANO4, ANO5, ANO6, ANO7, ANPEP, ANTXRL, ANXA2, ANXA6, AP4B1, APBA2, APLP2, APOD, APOH, APOM, APP, AQP6, AR, ARCN1, AREL1, ARHGAP26, ARHGAP27, ARHGEF16, ARHGEF33, ARID1A, ARID2, ARID4A, ARL14EP, ARL6IP1, ARL6IP6, ARMCX5, ARNT, ARPC1A, ARPC2, ARPIN-AP3S2, ARSH, ASAH2B, ASAP2, ASPH, ASPSCR1, ATF2, ATG4A, ATM, ATP10A, ATP10D, ATP11A, ATP13A4, ATP13A5, ATP2B1, ATP4A, ATP5F1B, ATP6V0A4, ATP6V0B, ATP6V1E1, ATP8A2, ATR, ATRAID, ATRIP, ATXN2L, ATXN7L1, AURKA, AVL9, AXIN2, AXL, B2M, B3GAT3, B4GALNT3, B4GALNT4, B4GALT3, B4GALT7, BAIAP2L1, BAIAP3, BAP1, BAZ1B, BBX, BCAM, BCAN, BCAS1, BCAS4, BCL3, BCL7B, BCL7C, BDH2, BDNF, BDP1, BEST1, BHMT, BICRA, BMP5, BNC1, BPIFA1, BPIFB3, BPIFB4, BPIFC, BRCA1, BRCA2, BRCC3, BRD2, BRD3, BRD7, BRWD3, BSN, BTF3, BTF3L4, BTN1A1, BTN3A2, BTNL3, C10orf120, C12orf42, C12orf76, C14orf39, C1D, C1GALT1, C1orf216, C2, C21orf58, C2CD2, C2CD5, C3, C5orf15, C5orf22, C5orf47, C5orf58, C6orf136, C7orf57, C8orf34, C9orf153, CACNA1C, CACNA1H, CACNA1I, CACNA2D3, CACYBP, CALB1, CALCRL, CALD1, CAMK2A, CAMK2B, CAMKMT, CAMSAP2, CAND2, CANX, CAPN13, CAPN15, CAPNS1, CAPZA2, CARS1, CASC3, CASKIN1, CASP5, CASP8, CASQ1, CASS4, CATSPERE, CATSPERG, CBFA2T2, CBS, CBX2, CCDC12, CCDC141, CCDC157, CCDC159, CCDC169, CCDC178, CCDC27, CCDC39, CCDC50, CCDC57, CCDC85A, CCDC88C, CCDC90B, CCL3, CCL5, CCND2, CCT5, CCT6A, CD151, CD1A, CD5, CD55, CDC20, CDC27, CDC42BPA, CDC73, CDH13, CDH15, CDH18, CDH22, CDH26, CDH4, CDIPT, CDK1, CDK17, CDKL2, CDKN1A, CDKN2A, CELF2, CELF4, CELF6, CELSR1, CELSR2, CENPE, CENPI, CENPT, CEP112, CEP164, CEP170, CEP44, CEP57, CEP85L, CERK, CFAP20DC, CFAP299, CFAP43, CFAP53, CFAP57, CFAP61, CFAP65, CFAP74, CFAP95, CFDP1, CFH, CHAF1A, CHAT, CHD1, CHD2, CHODL, CHRNA3, CHST10, CIT, CLASRP, CLBA1, CLCN1, CLCNKA, CLDN11, CLEC1A, CLEC4A, CLEC4D, CLEC7A, CLIP1, CLK1, CLK2, CLK4, CLNK, CLPTM1, CLSTN2, CLUL1, CLVS1, CMTM8, CNBD2, CNGA2, CNGB1, CNP, CNTLN, CNTN3, CNTN5, CNTN6, CNTNAP2, CNTNAP5, COBL, COL11A1, COL13A1, COL14A1, COL19A1, COL1A1, COL1A2, COL21A1, COL22A1, COL2A1, COL4A6, COL5A1, COL5A2, COL6A1, COL6A2, COL6A5, COL6A6, COL7A1, COL9A1, COLEC11, COMT, COPE, COPRS, COQ6, COQ9, CORO6, COX7B2, CPA4, CPA5, CPAMD8, CPB1, CPB2, CPLANE1, CPNE5, CPNE6, CPSF7, CPXM1, CPXM2, CR1, CRACR2A, CRB1, CRHR2, CRISP2, CRISPLD1, CRNKL1, CROT, CSAD, CSE1L, CSK, CSMD1, CSMD2, CSMD3, CTHRC1, CTNNA2, CTPS2, CTSV, CUEDC2, CUL3, CUX2, CWC27, CYB5R1, CYB5R4, CYBB, CYLD, CYP11B2, CYP2D7, CYP2R1, CYP3A5, CYP4B1, CYP4F3, CYP51A1, CYTH3, D2HGDH, DAAM1, DAO, DAPK2, DBH, DCAF1, DCAF4, DCHS1, DCLK1, DCLK2, DCN, DCTN5, DCUN1D4, DDB1, DDB2, DDRGK1, DDX1, DDX17, DDX60L, DECR1, DEDD2, DEK, DENND2B, DENND4C, DEPDC5, DGCR6, DGKK, DHCR7, DHRS9, DHX29, DHX30, DHX37, DHX40, DIS3, DIS3L2, DLG2, DLGAP1, DMD, DMTN, DMXL2, DNAH1, DNAH10, DNAH11, DNAH12, DNAH14, DNAH5, DNAH7, DNAH8, DNAH9, DNAI3, DNAJC13, DNM1L, DNMT3B, DNMT3L, DNPEP, DOCK1, DOCK2, DOCK4, DOCK5, DOCK6, DOCK8, DOCK9, DOK3, DOP1A, DOP1B, DOT1L, DPF3, DPP4, DPY19L2, DPYD, DRC11, DRC9, DSCAML1, DSPP, DTD1, DTNA, DTNB, DUOX1, DYNC1LI2, DYNC2H1, DYSF, ECE2, ECPAS, ECT2, EDC4, EDRF1, EEF1A1, EEF2, EFCAB5, EFNB2, EFR3B, EHBP1, EHF, EHMT1, EIF2A, EIF2B1, EIF2B3, EIF3D, EIF3H, EIF3I, ELAPOR2, ELAVL1, ELAVL4, ELMO1, ELOVL3, EMC4, EMSY, ENAH, ENDOV, EOGT, EP400, EPAS1, EPB41L2, EPG5, EPHA10, EPHA4, EPHA7, EPHB1, EPHB3, EPHB6, EPRS1, EPS8L1, EPSTI1, ERBB4, ERCC6, ERFE, ERICH3, ERN1, ESPN, ESRRG, ETV2, ETV3, EVC, EVC2, EVX1, EXD3, EXOSC10, EXT1, EXTL1, EYA2, EYS, F5, FADD, FAF1, FAM117B, FAM131C, FAM184B, FAM194C, FANCA, FANCE, FAR2, FAT4, FAU, FBLN1, FBN1, FBN2, FBRSL1, FBXL14, FBXL3, FBXO21, FBXO38, FBXW9, FCN1, FCRL3, FCRL5, FCSK, FER1L5, FGD2, FGFR3, FGFR4, FHAD1, FHOD1, FIBCD1, FIGN, FKBP15, FLNA, FLNB, FLNC, FLOT2, FLRT2, FMNL2, FMNL3, FMR1, FN1, FNBP4, FNDC1, FNIP1, FNTA, FOLH1, FOSL1, FOXN4, FOXP4, FREM1, FRMD4A, FRMPD2, FRYL, FST, FSTL4, GABBR2, GABRA1, GABRA2, GABRB1, GADL1, GALNT14, GALNT16, GANC, GART, GAS7, GATD1, GBP2, GC, GCN1, GDI1, GEMIN5, GFRA2, GGTLC1, GHITM, GIGYF1, GIN1, GK, GKAP1, GLI3, GLRX3, GMDS, GNB1, GNE, GNPAT, GNS, GOLGA2, GOLM1, GPAT4, GPATCH2, GPBP1, GPR68, GPRASP2, GPSM3, GPT, GRAMD4, GRIK2, GRIK3, GRIK4, GRIK5, GRK5, GRM8, GSAP, GSE1, GSTT2, GTF2H2C, GTF2H4, GTPBP1, GTPBP3, GUCY1B1, GUCY2F, GZF1, HACD3, HACL1, HADHB, HAO2, HAUS8, HCN1, HDAC1, HDAC6, HECTD1, HECW2, HELT, HEPACAM2, HERC1, HERC2, HERPUD2, HESX1, HFM1, HGF, HHAT, HINFP, HLA-B, HLA-DQB1, HLA-DQB2, HM13, HMBOX1, HMCN1, HMGCLL1, HNRNPL, HNRNPM, HOOK2, HOXA4, HPD, HPR, HPS3, HPX, HRG, HSF2, HSPG2, HTN3, HTR3D, HTT, HUWE1, HYDIN, HYOU1, ICE1, IDO1, IFNAR1, IFNL3, IFRD1, IGDCC3, IGF2BP1, IGF2BP3, IGF2R, IKBKG, IL15RA, IL17B, IL17RC, IL1RAP, IL1RAPL1, IL20RA, IL22RA2, IL24, IL31RA, ILDR1, IMMT, INAVA, INHBE, INO80C, INO80E, INPP4B, INPP5D, INSC, INSRR, INTS7, IP6K3, IQCJ-SCHIP1, IQGAP3, IRAG2, IREB2, IRF1, IRX1, IRX2, ISYNA1, ITCH, ITGA11, ITGA2, ITGA4, ITGAD, ITGAE, ITGAL, ITGB2, ITGB4, ITGB6, ITIH2, ITPR1, ITPR2, JAG2, JAK1, JAKMIP3, JAM2, JAML, JARID2, JKAMP, KANK4, KANSL1, KAT2A, KATNAL2, KATNIP, KCNH7, KCNJ13, KCNJ16, KCNJ3, KCTD15, KCTD3, KDM2A, KDM4A, KDM4C, KDM6A, KEL, KIAA0319L, KIAA1549L, KIF13B, KIF16B, KIF1A, KIF1B, KIF20A, KIF20B, KIF21A, KIF21B, KIF3A, KIF4A, KIF5C, KIF7, KIF9, KIFBP, KIFC3, KIR3DL1, KIT, KLHL29, KLK15, KLK2, KMT2C, KMT5B, KNDC1, KNTC1, KPNB1, KREMEN2, KRT17, KRT31, KRT7, KRT85, KSR2, KTN1, KY, L1CAM, L3MBTL4, LAG3, LALBA, LAMA1, LAMA2, LAMA3, LAMC1, LAMP1, LAMTOR3, LAP3, LARGE1, LARP1, LARP4, LARP7, LARS1, LATS1, LBR, LCMT1, LCN15, LCP2, LCT, LDHC, LDOC1, LILRA2, LILRB4, LIMCH1, LIN7C, LIPF, LIPI, LLGL1, LLGL2, LMAN1, LMAN1L, LMBR1, LMBR1L, LMNB1, LMO3, LOXHD1, LPA, LPGAT1, LPL, LRATD1, LRIG1, LRP1, LRP12, LRP1B, LRP6, LRRC66, LRRC9, LRRFIP1, LRRK2, LRRN3, LSM2, LST1, LTBP4, LY75, LY9, LZTFL1, LZTR1, LZTS1, MACROD1, MADD, MAGEA10, MAGI1, MAGI2, MAGIX, MAJIN, MAK, MAN1B1, MANEA, MAP1LC3A, MAP1S, MAP2K1, MAP2K4, MAP2K5, MAP3K12, MAP3K3, MAP4K2, MAP4K3, MAP4K5, MAPK8IP1, MAPK8IP3, MAPKAPK3, MAPKAPK5, MARCO, MARK2, MARK4, MAST4, MAT1A, MBIP, MBOAT2, MCCC1, MCM4, MCM5, MCMBP, MCRS1, MDGA1, MDN1, ME1, MECP2, MED12, MED12L, MED13L, MED20, MEF2C, MEF2D, MEI1, MEIOB, METTL27, MEX3D, MFN2, MGAM, MGAT5B, MIA3, MICAL3, MICALL2, MICOS13, MIGA1, MIGA2, MLPH, MLXIPL, MMAB, MMACHC, MMP16, MMRN2, MORN1, MOXD1, MPHOSPH6, MPP2, MPP4, MPPED2, MPRIP, MRC2, MREG, MRPL54, MRPL58, MRPS27, MS4A1, MSH2, MSN, MSRB3, MTFR1, MTG1, MTHFS, MTLN, MTMR14, MTMR3, MTR, MTUS2, MUC16, MUC17, MUC19, MUC4, MUC5AC, MVK, MVP, MYBL1, MYBPC3, MYCBP2, MYH1, MYH6, MYH7, MYH7B, MYL12B, MYL7, MYLK, MYO15A, MYO18B, MYO1A, MYO1H, MYO3B, MYO5B, MYO5C, MYO6, MYO7A, MYO9A, MYOF, MYOM1, NAA40, NADK, NAIP, NALCN, NAP1L4, NAPB, NAPG, NASP, NBEAL1, NBEAL2, NCAM1, NCAPD3, NCBP2, NCKAP1, NCOA2, NCOA5, NCOA6, NCOR1, NCOR2, NCS1, NCSTN, NDEL1, NDUFA13, NDUFA9, NDUFAF7, NDUFS4, NDUFV1, NEB, NECAB2, NEIL1, NEK11, NEK5, NELFE, NET1, NFE2L1, NFKBID, NFKBIE, NIBAN1, NIBAN2, NID1, NIF3L1, NINJ2, NIPBL, NLGN4X, NLRP1, NLRP12, NME5, NOC4L, NOP53, NOX1, NOX5, NPEPPS, NPHP3, NPL, NPNT, NR1H4, NRBP2, NREP, NRK, NRN1, NRXN3, NSMCE1, NTF3, NTNG1, NTRK3, NUDT4, NUF2, NUGGC, NUMA1, NUMBL, NUP133, NUP155, NUP210L, NUP214, NXF1, OBSCN, OGA, OGFOD1, OMA1, OPHN1, OR4N2, OR7A5, OSBPL10, OSBPL7, OSBPL9, P3H1, P4HA2, PACS1, PADI6, PAK4, PAM, PAPPA2, PARVB, PASK, PATE2, PATJ, PATL2, PAX7, PBRM1, PBX1, PCDH15, PCDHA10, PCF11, PCM1, PCMTD2, PCNX2, PCSK4, PCTP, PDAP1, PDCL3, PDE1A, PDE1B, PDE2A, PDE4DIP, PDE7A, PDGFC, PDGFRA, PDZD4, PDZRN3, PEAR1, PEMT, PER1, PEX13, PEX2, PFKFB1, PFKFB3, PGK1, PGR, PHACTR3, PHEX, PHF20L1, PHF21B, PHF7, PHKA2, PHKB, PHLDB1, PHYKPL, PI4KA, PIAS1, PIAS2, PIAS4, PIEZO1, PIGB, PIK3C2A, PIK3C2B, PIK3CB, PIK3CD, PIK3R4, PIKFYVE, PINK1, PITPNM3, PIWIL2, PIWIL3, PJA2, PKHD1, PKLR, PKM, PLA2G4E, PLA2G6, PLAT, PLB1, PLCB1, PLCD3, PLCH1, PLCH2, PLD5, PLEKHA7, PLEKHH3, PLOD2, PLPP4, PLXDC1, PLXNB2, PLXNB3, PLXND1, PNCK, POLD1, POLE, POLQ, POLR1F, POMGNT1, PON1, POTEC, PPIP5K2, PPP1R1B, PPP1R21, PPP1R3F, PPP2R5A, PPP3CB, PPP3CC, PPP4C, PRC1, PRDM14, PRDM16, PRDM5, PRDM9, PRDX3, PREX2, PRG4, PRKAB1, PRKACB, PRKCB, PRKCG, PRKCH, PRKCI, PRKX, PRODH, PROP1, PRPF40A, PRR11, PRR27, PRR5L, PRSS1, PRSS12, PSD, PSD3, PSEN1, PSG11, PSMA3, PSMB5, PTBP1, PTCD3, PTCH2, PTEN, PTH1R, PTK6, PTK7, PTN, PTPN12, PTPN22, PTPN4, PTPRA, PTPRD, PTPRF, PTPRG, PTPRM, PTPRQ, PTPRR, PTPRT, PTPRU, PUS10, PUSL1, PXDNL, PZP, RAB11FIP3, RAB27A, RAB3GAP2, RABGAP1L, RAC2, RALGAPA2, RANBP9, RAP1GAP2, RARG, RARS2, RASA1, RASGEF1A, RASGEF1B, RASGEF1C, RASGRF2, RASGRP2, RASGRP3, RASSF8, RB1, RBBP5, RBBP6, RBBP7, RBFOX1, RBL1, RBM27, RBPJL, RBPMS, RC3H2, RCHY1, RECQL, REG4, RFX1, RFXANK, RGL1, RGN, RGS18, RGS3, RGS7, RHOBTB3, RIC8B, RICTOR, RIF1, RIMBP2, RIMS1, RIMS2, RNASET2, RNF123, RNF150, RNF17, RNF185, RNF31, RNF4, RNPEP, ROBO1, ROBO2, ROS1, RPA1, RPL17, RPL28, RPLP0, RPP25L, RPS15, RPS6KA1, RPS6KA3, RRAGB, RRAS2, RRM2B, RSPH6A, RSPO2, RSPO4, RUFY1, RUFY2, RYR1, RYR2, RYR3, SAAL1, SACK1D, SACK1F, SAG, SAMHD1, SAT1, SATB1, SAXO6, SBF1, SBNO1, SCAI, SCARA5, SCN4A, SCN9A, SCRN2, SDCBP, SDCCAG8, SDR16C5, SDS, SEC16B, SEC23IP, SEC63, SEL1L, SEL1L2, SEL1L3, SELL, SEMA6C, SEPTIN3, SERPINB9, SERPINE2, SETD1B, SETD7, SFMBT1, SH2B1, SH2D6, SH3BP2, SH3RF3, SIAH3, SIDT2, SIMC1, SIRAL2, SIRT5, SIRT6, SKA1, SLAIN2, SLC12A1, SLC12A4, SLC12A5, SLC13A1, SLC13A4, SLC14A1, SLC15A2, SLC15A4, SLC17A2, SLC18A2, SLC18B1, SLC1A5, SLC1A6, SLC20A1, SLC22A11, SLC22A24, SLC22A6, SLC24A5, SLC29A1, SLC2A4RG, SLC2A5, SLC2A9, SLC30A3, SLC31A2, SLC35H1, SLC36A1, SLC37A2, SLC38A4, SLC38A5, SLC39A12, SLC39A4, SLC39A8, SLC3A1, SLC41A2, SLC44A2, SLC47A1, SLC4A10, SLC4A2, SLC4A4, SLC4A7, SLC51A, SLC5A10, SLC6A12, SLC6A20, SLC7A10, SLC7A6, SLC9C1, SLCO1A2, SLCO1B1, SLCO1C1, SLCO6A1, SLFN14, SLIT2, SLITRK5, SMAD1, SMAD4, SMARCA1, SMARCA4, SMARCB1, SMCHD1, SMG1, SMG7, SMG9, SMO, SNAP47, SNAPC4, SNTB1, SNX19, SNX29, SNX31, SNX5, SOAT1, SORCS2, SORCS3, SOX5, SP110, SP140, SPACA6, SPAG17, SPATA13, SPATA22, SPATC1, SPATC1L, SPDL1, SPEF2, SPICE1, SPIRE2, SPMIP10, SPMIP3, SPMIP7, SPMIP9, SPO11, SPON1, SPRR2A, SPTA1, SPTAN1, SPTBN4, SPTBN5, SPTLC3, SQLE, SRCAP, SREBF1, SRMS, SRPX2, SRSF5, SSX1, ST18, ST3GAL4, ST6GALNAC1, ST7L, ST8SIA4, STAB2, STARD3, STAT2, STAT5A, STK10, STK11, STK40, STPG2, STRA6, STX16, STX18, STXBP5, SUMO1, SUPT6H, SV2C, SVEP1, SVIL, SYN1, SYN3, SYNE1, SYNE2, SYNJ1, SYNPO2, SYT16, SYT4, SYVN1, SZT2, TACO1, TAF1, TAF2, TAF4, TAF4B, TAFA5, TAGLN3, TAL1, TAOK3, TARBP1, TARS2, TBATA, TBC1D16, TBC1D21, TBC1D22B, TBC1D23, TBC1D4, TBC1D5, TBC1D8, TBCE, TBCK, TBX18, TBX19, TCP10L, TDRD12, TDRKH, TEAD1, TEAD4, TECTB, TENM3, TENM4, TESPA1, TEX10, TEX26, TFDP2, TFPI, TG, TGFBR1, TGFBR2, TGM6, THBS1, THEM5, THOP1, THRAP3, THSD7B, TIAL1, TIAM1, TIAM2, TIE1, TINAGL1, TINF2, TKTL1, TLE1, TMBIM6, TMC3, TMC5, TMCO5A, TMED4, TMED9, TMEM165, TMEM176B, TMEM18, TMEM181, TMEM232, TMEM245, TMEM248, TMEM258, TMEM260, TMEM40, TMEM62, TMEM67, TMPRSS13, TMTC2, TNFRSF8, TNIP1, TNIP3, TNNC1, TNNT1, TNNT2, TNPO2, TNS2, TNXB, TOGARAM2, TOLLIP, TOP2A, TOP6BL, TOR1AIP1, TP53, TP53I11, TP73, TPD52, TPP2, TPRA1, TPT1, TPTE, TRA2B, TRADD, TRAPPC8, TREML4, TRIM11, TRIM22, TRIM27, TRIM39-RPP21, TRIM48, TRIM60, TRIO, TRMT44, TRMU, TRPA1, TRPC4AP, TRPC7, TRPM1, TRPM2, TRPM5, TSBP1, TSC2, TSEN15, TSKS, TSPAN32, TTC1, TTC12, TTC23, TTC39B, TTC6, TTF2, TTLL10, TTLL4, TTLL8, TTLL9, TTN, TTYH3, TUBA1C, TUBA3C, TUFM, TXNDC11, TYK2, U2AF2, UAP1, UBAC1, UBAP1, UBE2N, UBR2, UBR4, UBR5, UBXN4, UCKL1, UFD1, UGT2B10, UMOD, UNC13A, UNC45B, UNC79, UPB1, UPP2, UQCC1, URB1, URB2, USP2, USP20, USP31, USP34, USP39, USP47, USP48, UTRN, VAMP8, VAV3, VBP1, VDAC2, VEGFA, VIT, VPS13B, VPS13D, VPS41, VPS53, VPS8, VSIG10L, VSTM2B, VWA3A, VWCE, WASF3, WDFY4, WDR33, WDR43, WDR45, WDR55, WDR64, WDR83, WIPI1, WNT7A, WSB1, WTIP, XDH, XKR5, XPO5, XYLB, YKT6, YWHAZ, ZBTB18, ZC3H11A, ZC3H18, ZCWPW1, ZEB2, ZER1, ZFHX3, ZFP42, ZFYVE26, ZIK1, ZIM2, ZKSCAN4, ZKSCAN5, ZMYM3, ZMYND8, ZNF148, ZNF185, ZNF202, ZNF227, ZNF234, ZNF236, ZNF276, ZNF324B, ZNF335, ZNF385D, ZNF429, ZNF43, ZNF483, ZNF529, ZNF540, ZNF554, ZNF559, ZNF565, ZNF570, ZNF584, ZNF599, ZNF638, ZNF655, ZNF665, ZNF676, ZNF692, ZNF707, ZNF729, ZNF783, ZNF793, ZNF841, ZP4, ZSWIM8, ZWINT

Column: 41598_2017_7481_MOESM6_ESM.xlsx-ovary-Genes_in_PIE-MIN
Caption: (Supplementary Data 4) onto PIE-MINs of ovarian, breast, and pancreatic cancers, respectively (Supplementary Data **5**)  Supplementary Dataset 5
Genes (959): A2M, ABL1, ACAT2, ACD, ACTA1, ACTN1, ACTN2, ACTN3, ADAM15, ADAMTS7, ADGRB1, ADGRG5, ADPRS, AGK, AGO3, AHCY, AHI1, AKAP7, AKT1, ALCAM, ALDH3B1, ALDH3B2, ALPI, AMACR, AMER2, AMOT, ANAPC11, ANKRD1, ANKRD28, ANKRD40, APC, APOBEC1, APP, APPBP2, AR, ARF1, ARFGEF2, ARHGAP17, ARHGAP35, ARID3A, ARID4B, ARIH2, ARL4A, ART3, ARTN, ASB10, ASPSCR1, ATAD3B, ATCAY, ATF2, ATF4, ATF7, ATG9A, ATP1A1, ATP4A, ATPAF2, ATRIP, ATXN1, AURKA, AVP, AVPR2, B3GNT6, BAG2, BAG3, BAG4, BAHD1, BAIAP3, BAP1, BARHL1, BATF2, BCL3, BCL6, BCLAF1, BEGAIN, BHLHE40, BIRC2, BMI1, BMP7, BPIFA1, BRCA1, BRIX1, BRMS1, BTRC, BUB1, BUB1B, BUB3, C6orf15, C9orf78, CABP1, CALCOCO2, CALM1, CAND1, CAPN10, CAPRIN1, CAPZB, CARD14, CARHSP1, CASC3, CASK, CASP8, CATSPERT, CBL, CBX3, CBX6, CBX8, CCBE1, CCDC120, CCDC149, CCDC57, CCDC8, CCDC88A, CCDC93, CCND1, CCNG1, CCT2, CCT3, CCT6A, CCT7, CCT8, CD70, CDAN1, CDC25C, CDC42, CDC5L, CDC73, CDH1, CDK1, CDK5R1, CDK8, CDR2, CEACAM21, CEBPA, CEBPE, CEBPG, CELA3A, CELF2, CENPA, CEP55, CEP57L1, CERK, CFAP157, CHCHD3, CHEK2, CHIC2, CHST8, CKM, CLPS, COG8, COPS5, COQ2, CORO7, CORT, CPSF2, CPXCR1, CREB3, CREB5, CREBBP, CRK, CRYAB, CRYBG2, CSF1, CSMD3, CSNK2A1, CSNK2A2, CSNK2B, CTBP1, CTNNA1, CTNNB1, CTSZ, CUL1, CUL2, CUL3, CUL4A, CUL5, CUL7, CYP2W1, CYTH2, CYTH3, DAO, DAZAP2, DBP, DBR1, DCTN2, DCUN1D1, DDB1, DDIT3, DDN, DDX39A, DDX39B, DDX56, DEAF1, DEDD, DHODH, DHRS1, DIPK2B, DISC1, DLEC1, DLG1, DLG2, DLG3, DLG4, DLGAP1, DLL1, DLX2, DMD, DNAAF1, DNAJA3, DNAJB11, DNAJB9, DNAJC10, DNAJC5, DNM1, DNM2, DNMBP, DNMT1, DOCK2, DPEP1, DPY19L1, DPYSL4, DVL2, DVL3, DYNC1H1, DYRK1A, DYRK1B, DYSF, E2F1, ECH1, ECPAS, EED, EEF1G, EFCAB6, EFNB1, EGFR, EHMT1, EIF2AK1, EIF3F, EIF4E, EIF4E2, EIF4EBP2, EIF4G3, EMC7, EMID1, EML4, EP300, EP400, EPAS1, EPCIP, EPHA1, EPHB6, ERBB2, ERBIN, ESR1, ESR2, ESS2, ETV1, EVL, EXOSC8, EZH2, EZR, FADD, FANCC, FARS2, FASLG, FBXL18, FBXO10, FBXO25, FBXO6, FBXW2, FBXW5, FBXW8, FCER2, FEZ1, FEZ2, FGF6, FGFR1, FGFR2, FGFR3, FGFR4, FIZ1, FKBP2, FKBP4, FKBP5, FKBP9, FLII, FLNC, FLOT1, FLVCR2, FN1, FNBP1, FOXJ2, FOXK2, FOXO3, FUT5, FUT6, FYN, GABARAP, GABRA1, GABRB1, GABRB2, GABRB3, GABRD, GABRG1, GADL1, GALE, GATA2, GDI1, GEM, GLP1R, GLRX3, GM2A, GMEB1, GNAI2, GNAO1, GNB1, GNE, GNG2, GOLGA2, GON4L, GORASP1, GPKOW, GPR132, GRB2, GRHL2, GRIN2A, GRIN3B, GRK2, GRK5, GSK3B, GSTP1, GTF2E1, GTF2H2, GTF3C4, GTF3C5, GYPB, H2AC11, H2AX, H2AZ2, H2BC17, HADHA, HAP1, HAUS1, HBA1, HCK, HDAC1, HDAC2, HDAC3, HDAC5, HDGF, HDHD5, HECW2, HELB, HELZ2, HERC2, HERC4, HES1, HEXA, HIF1A, HIF1AN, HIPK1, HIPK4, HIVEP1, HK1, HLA-C, HM13, HMBOX1, HNRNPA1, HNRNPH1, HNRNPM, HOXB9, HPCAL1, HPRT1, HSBP1, HSD17B12, HSD3B7, HSF1, HSP90AA1, HSPA1A, HSPA1L, HSPA2, HSPA4, HSPA4L, HSPA5, HSPA8, HSPA9, HSPB1, HSPBP1, HSPD1, HSPH1, HTT, IGF1R, IKBKE, IKBKG, IL2RG, IL6ST, ILF2, ILF3, INPP5D, IRAK1, IRF2, IRF5, IRS1, ISG15, ITGA4, ITGB2, ITGB5, JAG1, JMJD1C, JOSD1, JUN, JUNB, KAT2A, KCNA3, KCNA4, KCNAB2, KCNE2, KCNH2, KCNK7, KCNQ1, KCNQ2, KDM1A, KDM3A, KHDRBS1, KHDRBS3, KIF1A, KIF20B, KIFBP, KLC1, KLHL12, KLHL38, KLK12, KMT2A, KPNA2, KRT13, KRT15, KRT20, KRT3, KRT31, KRT40, KRT8, KRT83, KRTAP10-7, KRTAP12-2, KRTAP26-1, KRTAP3-1, KTN1, L2HGDH, L3MBTL3, LAMA5, LATS2, LBR, LDLRAP1, LENG1, LGI3, LGR4, LIMD1, LIMK1, LIN28A, LIN7A, LINGO3, LLGL2, LMO2, LNX1, LRR1, LRRC28, LSP1, LTBR, LZTS1, LZTS2, MACROH2A1, MAFK, MAGI1, MAGIX, MAN2B2, MAP2, MAP3K10, MAP4K1, MAP7, MAPK11, MAPK3, MAPK6, MAPK8, MAPKAPK2, MARK3, MARK4, MAT2B, MCCC2, MCF2L, MCM6, MDFI, MDM2, MED7, MEGF10, METTL21A, METTL21C, MFAP1, MFN1, MFNG, MGST3, MICAL3, MID2, MLX, MND1, MOB1A, MORN4, MRGBP, MRPL13, MRPL15, MRPL23, MRPL3, MRPL34, MRPL39, MRPL40, MRPL41, MRPL51, MRPL52, MRPL55, MRPL58, MRPL9, MRPS15, MRPS6, MRPS9, MSL3, MTA1, MTOR, MUC1, MVP, MXD3, MXI1, MYBL2, MYC, MYCN, MYH7, MYH9, MYOM2, MYOZ3, NAB2, NAPRT, NAXD, NCALD, NCBP2, NCKAP1, NCR2, NDUFA10, NEB, NECTIN2, NECTIN3, NEDD1, NEDD4, NEDD8, NELFE, NEU1, NFKB1, NFKBIA, NFKBIB, NFX1, NICN1, NMD3, NOBOX, NODAL, NOTCH1, NOTCH2, NPBWR1, NPDC1, NR1D2, NR2F6, NR3C1, NSRP1, NSUN4, NUBP2, NUMA1, NUP54, NUP98, OAT, OBSL1, OGFOD1, OOEP, OR13C4, OR2B6, OTUD4, OXTR, P2RY6, PABPC1, PAICS, PARD6A, PARD6B, PARP1, PATJ, PATL1, PAX4, PCARE, PCDH9, PCDHGA8, PCDHGC3, PCNA, PCSK5, PDCD10, PDCD5, PDE6G, PENK, PER1, PEX5L, PFDN5, PGLS, PHF2, PIGS, PIK3CA, PIN1, PIP4K2B, PKD1L3, PKD2L1, PLCH1, PLEKHF2, PLEKHG2, PLPBP, PLPP2, PLSCR1, PLSCR4, POLDIP3, POLR2A, POLR2C, POLR2G, POLR2K, PPHLN1, PPIL2, PPP1CA, PPP1R18, PPP3CA, PPP3CB, PPP4C, PQBP1, PRKAA1, PRKAA2, PRKAB1, PRKAB2, PRKACA, PRKAG3, PRKAR1A, PRKCA, PRKCD, PRKCG, PRKCZ, PRKDC, PRKN, PRLR, PRM1, PRND, PRPF31, PRPF40A, PRPS2, PRUNE1, PSMA1, PSMA3, PSMA7, PSMC3, PSMC3IP, PSMD4, PSMD5, PSMG2, PTBP1, PTF1A, PTK2, PTK2B, PTK6, PTPMT1, PTPN22, PTPN23, PTPN7, PVR, PYCR1, QPCTL, QPRT, QTGAL, QTMAN, RAB22A, RAB5IF, RABGEF1, RAC1, RACK1, RAD23A, RAF1, RALGAPA2, RALGAPB, RANBP2, RAP2A, RARA, RB1, RB1CC1, RBM14, RBM15, RBM28, RBM8A, RBMX, RBPJL, RBX1, RCHY1, RECK, RELA, RER1, REST, RET, RFFL, RFX2, RGL2, RHOA, RNASET2, RNF121, RNF122, RNF181, RNF2, RNF7, RNMT, ROBO3, RPL21, RPL36, RPS23, RPS28, RPS3A, RPS4Y1, RPS6, RPSA, RUNX1T1, RUVBL1, RUVBL2, RXRA, RXRB, RYK, RYR1, SAE1, SAMD14, SAP30L, SARDH, SARM1, SAT1, SCD5, SCNM1, SDCBP, SDHC, SEC31A, SEC61G, SEMA4C, SERP2, SETDB1, SF3B2, SF3B6, SFTPC, SH2D5, SH3GL2, SH3KBP1, SHC1, SHKBP1, SIAH2, SIN3A, SIRPA, SIRT1, SIRT7, SKIC8, SKP1, SKP2, SLC10A7, SLC12A4, SLC22A23, SLC22A7, SLC25A10, SLC25A6, SLC38A1, SLC39A5, SLC43A3, SLC5A5, SLC66A2, SLC6A18, SLC7A14, SMAD1, SMAD2, SMAD3, SMARCAD1, SMARCD2, SMARCE1, SMC3, SMU1, SNAI1, SNRPB2, SNTG1, SNW1, SOX10, SOX2, SOX8, SP1, SPAG16, SPART, SPC24, SPG11, SPHK1, SPHKAP, SPRY1, SPTBN1, SRC, SRPK1, SRPK2, SRRM1, SRSF5, SSTR3, STAM, STAT1, STAT3, STK16, STX11, SUMO1, SUMO2, SUMO3, SUV39H1, SUZ12, SYNCRIP, SYT1, SYT9, TAF1, TAF2, TAF9B, TATDN2, TBXA2R, TCF20, TCF4, TCP1, TCTN1, TDRD3, TEDC2, TERF2, TES, TFCP2, TFIP11, TGFB1, THAP11, THEM6, THRB, THRSP, TINAGL1, TINF2, TLE1, TLE2, TLE5, TMEM100, TMEM231, TMEM41A, TMEM67, TNFRSF1A, TNIP3, TNK2, TNNI3, TNNT1, TNRC18, TOMM40, TOP1, TOR1A, TP53, TPM1, TPSD1, TRAF1, TRAF2, TRAF4, TRAF6, TRIM15, TRIM21, TRIM27, TRIM28, TRIM4, TRIM54, TRIM8, TRIO, TRIP10, TRIP13, TRMT9B, TRPV6, TRUB1, TSC2, TSPAN4, TSPEAR, TSPY1, TSPYL1, TTLL1, TTN, TUBB, TXNDC17, TXNDC5, U2AF2, UBA52, UBA6, UBC, UBD, UBE2D1, UBE2D2, UBE2D3, UBE2N, UBE2O, UBE2U, UBQLN1, UBQLN4, UBR7, UNC93B1, UPB1, USP11, USP12, USP15, USP2, USP21, USP22, USP48, USP7, UTF1, UTP23, UXT, VASP, VAV2, VBP1, VCAM1, VCP, VCPKMT, VHL, VIM, VOPP1, VPS26C, WASF1, WASL, WWC1, WWP1, WWP2, XPNPEP1, XPO1, XRCC3, XRCC5, XRN1, YIPF3, YME1L1, YWHAB, YWHAE, YWHAG, YWHAH, YWHAQ, YWHAZ, ZBED8, ZBTB7B, ZC3H15, ZCCHC12, ZDHHC17, ZDHHC5, ZFC3H1, ZFP36, ZFYVE21, ZGPAT, ZMAT2, ZNF124, ZNF169, ZNF286A, ZNF396, ZNF439, ZNF440, ZNF446, ZNF517, ZNF587, ZNF680, ZNRD2
